Gene lists read by software from the paper's tables and supplementary files (Rummagene). Names were converted to human gene symbols, whatever the organism studied; row order is not kept.

Genes (5): IL22, TNFRSF4, IL31, TSLP, IL13
Column: cells-10-01392.nxml--Therapeutic_Target
Caption: systemic therapeutic strategies. Various third line therapeutic options are detailed below and summarized in **Table 1**  Emerging systemic therapeutic biologics (monoclonal antibodies) for ADIL-4RαIL-13IL-31IL-22IL-12/IL-23IL-33IgEOX40TSLP

Paper: PMC8226506
